Source: Rummagene, which extracts columns of genes from supplementary tables. Genes are given as human symbols even where the study used another organism, and not in the table's order.

Genes (563): TP73 CAMK4 PPIG APP IL15 THRB HRAS FGF16 CD40LG SOD1 CDC42 PPARG MXI1 NUPR1 SIX1 ASXL2 SFN MYC EPCAM CTCF IFI30 RRAS2 SUPT16H IL6 EEF1D CHRNA1 HIF3A GALNT4 HOXC8 F5 LOXL1 CD38 SIRT3 MRAS BRD4 IL10RA MCAM STAT3 ESRRA BRD2 HIF1A CRH RAB23 DDIT3 POSTN HNRNPA2B1 ELF3 ARNT2 ALX1 EIF2A SSB SSRP1 PHC1 HEXIM1 TLR2 MEIS2 KDM6A IL1A TFAP2C SGPP2 CAV1 CTSG ARNT SOX2 SRF PKM LATS1 S100A8 ERBB4 ST6GAL1 IL1B ERBB3 MYD88 CHMP4B AQP4 PALS1 MTOR ULBP1 ESRRG UCP1 TGFBI NDRG1 IL18 KDM8 ANTXR2 RNH1 A2M BRD7 SUPT5H IKBKE CASQ2 ZBTB7A ADCY6 ACTL6A CASZ1 NR1D1 HPX TINCR IGF1R FXYD5 SDHA ZIC5 CLDN4 SLC2A1 ENO1 MFN2 SIRT1 TGFB3 PAX5 SLC16A3 PRL MLIP MAT2A LOXL3 SLC7A5 AHR WNT1 TAPBP SEMA4D NOS3 PLP1 EIF2AK3 CLEC11A GNRHR TGFBR1 EGFR FDCSP HLA-DRB1 TDO2 HSF1 ZNF219 SH2B3 TRDN PKD2 CDK14 OGT IKBKG CHI3L1 TFAM PALLD IL3 GABBR1 CBR1 TCF7L1 ATG7 TLR4 FLT1 SFRP4 JUNB OLFM2 CDX2 CD28 IQSEC1 LHX6 SLC48A1 MARCHF2 VCAN SSTR2 IFNG BAP1 FAM3B CXCL5 SLC2A4 FLCN SP4 EIF2AK4 YBX1 CLU ITGA5 RELA STAT4 ZBTB33 NFKBIZ SKP2 TLR6 LRP6 ROR1 SP3 CCN5 PTGS1 CNTN1 ESR1 NHERF1 ALDH2 UPF1 SOX6 NOS1 IL17A NPC1 CELA1 TERT TSC2 TBP JMY NRG2 IL1RN SPRY2 EIF2S1 HDAC3 CTH DNAJB4 SP1 OSM SLC39A6 MED26 TDRD9 TRPV1 HDAC5 ATF3 KLF8 IL5 EGLN1 SMAD7 LRP1 HDAC4 MARCKSL1 THBS4 IGF1 SRC KDM3A GLUD1 FGFR2 NF2 ATAD3A RAC1 BTK CTBP2 RFXANK PITX2 FBLN5 NR4A1 ERBB2 RPS19 SLC9A1 KLK6 PIK3R1 SENP8 BNIP3L LTK HGF GLRX3 VCL EIF2AK2 FGF2 SERPINA1 APBA3 GSR CEL CEBPA CYP26B1 UGDH NRG1 DRD5 GNE CISH NCOA2 KLF4 KLF6 GALNT3 NR1H4 PPP1R15B ATF4 F2R TRAF3IP3 KLHL5 FUS SV2C TP53 BACH1 CYP3A4 MYOCD ECD BCL3 AK1 TP63 CXCL14 NOS2 PPARGC1A JUN EN2 ACSBG1 AMELX LONP1 RBP2 IL4 EZR MAP3K4 RORA NFKBIA ASPN HCAR1 PTEN PAX9 FBXL17 VHL DPPA2 PLIN5 CUEDC2 KDELR2 TGFBR2 ARID5A ELK1 CYP1B1 CITED2 CIITA GNB5 PDX1 EIF4G2 CIP2A RAD51C ZBTB32 KEAP1 IRS2 PDK1 ANKH C10orf71 CTNNB1 IMPACT ACOX1 COL9A1 IL13 CEBPG TUT1 PDLIM1 COL18A1 ZFYVE9 GLIPR2 STIL CSHL1 FTMT FMR1 ZEB1 ACTC1 HIF1AN MEP1B PLN PDE4A IDE IREB2 TFRC LGALS3BP HTT CDC73 BMPER IDH1 ZSCAN21 AR CDK19 OR51E2 MSRA SYVN1 PLEKHA1 PPP1R3C MEF2D FTL PARPBP TAS1R3 ZNF224 IFI16 ETS1 EPAS1 BMP2 ALDH3A2 SMYD1 AZGP1 CDR2 NFIB CLDN3 CREBBP SNAI3 PINK1 B2M RORC THRA RPL22 COL6A1 SREBF1 TGFB1 CCN2 PIK3C3 NCOA3 F11R S100A4 MEN1 MEF2C GNAI2 EIF2B1 KRAS IL2 ZEB2 CTBP1 KCNK9 LRRC32 FGF9 CMTM8 FRZB SCAP PDS5B SLC12A6 LATS2 SNAI1 INS RNF17 BCS1L TBX2 EPC1 CDH4 DUSP11 GNAQ NKX2-6 MTPN SMARCD3 CYP1A2 SERPINC1 PLEKHA2 KLHL40 ACADS CYP7B1 HSPH1 H2AX GNA14 FBXL5 AVP WASF3 EXOC8 MFSD2A ACTA2 TFAP2A NKX2-3 WT1 FGA DNER SLC13A1 PRMT2 FDXR IQGAP1 LIMA1 NOX4 SLC9A9 BMI1 TRIB3 NFE2L2 CHUK CRHR1 ASXL1 SMAD1 AP1M1 MAT2B PODXL PPRC1 IRF4 NEDD9 PRKAR1A FDX2 WNT3A IKBKB MED13 PLAGL2 SMAD2 GJA8 CLDN1 HNF1A SIX4 S100P ELAVL1 CDC6 SMTNL1 ADH1C NCK2 BDNF ERAP1 EXOC7 BMPR1A RPTOR ELOA S100A6 H3C6 EN1 ZIC3 SNCA NUBP1 RGS16 LCN2 TXN HEY2 PSEN1 DIRAS3 PTK2 FH HBEGF ADAMTS1 IFNB1 RYR3 DDC PES1 EGR1 RBBP9 ESR2 CREB1 MC3R STK24 CSF2 ABCC9 CDC14A SHH BRIP1 BLVRA FLOT2 HDAC2 RGMB TNF FGFR3 TCOF1 STK11 CDK11A RAC2 SIM2 CA9 DNMT3B ITCH APC2 MAPT TET1 NKX2-5 ANGPT2 SAFB ALDH1A2 EP300 IKZF1 POU2F2 CYB5R4 CDH1 COMMD1 CD163 MAX HDAC1 PRKCI S100A2 PRKCZ ZNF750 PIKFYVE FOS TRPM2 HP CSF1 SMARCA2 PTCH1 TRAP1 CRHR2 SMPX FCGRT CYP1A1 CACNA1S MYCN CLTC GLI2 MAP3K7 PYCR2 TAP1 ESRP2 PIK3CG FFAR3 POR
Column: mmc7.xls-Upstream_Regulator_Analysis-Upstream_Regulator
Caption: a gene set implicated in amino acid metabolism in Hif1a-deficient hearts (Figure 6A and **Table S6**)  Table S6. Ingenuity Pathway Analysis (IPA) in E12.5 Nkx2.5/Hif1a-deficient hearts, related to Figure 6The table presents, in three spreadsheets, functional enrichment results generated with IPA for the set of 201 genes detected as differentially expressed (adjusted p value < 0.055), for the following analysis types: Canonical Pathways, Upstream Regulators and Diseases, and Biofunctions (Downstream Effect analysis). The key parameters provided for the first three analysis types describe enrichment significance (p value and Benjamini-Hochberg-adjusted p value) and activation Z score (a prediction of the activity of the pathway, regulator or function; in this case, positive and negative values denote higher activity in mutant or control samples, respectively). Absolute Z score values higher than 2 are considered relevant

Paper: PMC7900219
